Paper: PMC12894381
Source: Rummagene, which extracts columns of genes from supplementary tables. Genes are given as human symbols even where the study used another organism, and not in the table's order.

Column: Supplementary_file_2.xlsx-sample_key-Unnamed_1
Genes (16): PTPN11 C5 C4A RIT1 C9 NRAS BRAF MRAS C7 RAF1 C2 SOS1 SOS2 C3 C12orf57 LZTR1

Column: Supplementary_file_2.xlsx-edgeR_results-Unnamed_68
Genes (2138): HNRNPA1L3 MATN2 TXNDC17 GALC CHID1 ATP6AP1 WDR1 ENG FAM20C ADAM9 LYPD1 PCDH7 DLK2 IDE PLAUR ANK1 VCP MZB1 GDA IFNAR1 HSPA8 PLEK ICAM5 LYVE1 SPTBN1 RPN2 LMNA FRZB ECM2 BIN1 PDYN GGT7 GPC4 BTN2A1 NRDC FAIM2 RAB5C S100A6 GM2A EFNB3 PSAT1 TTN ITGB4 IGFBP6 CHST10 CD84 FAT1 NXPH3 ARHGDIB BLVRB SPP1 AJAP1 AGRN LUM RAD23A CDH11 STAM TNFSF8 GRN PTX3 JAML GOT1 APOB DDX17 VDAC1 LAMA1 HSPG2 LSR CDH2 ATRNL1 NAMPT CCT6A GALNT6 ISYNA1 AZGP1 ACVR1B RAP1B LGALS3 NSG1 FGA PPIC B4GALT1 PABPC1 ATP6V1A NAGPA F5 IL6R ST6GALNAC1 JUP PLXDC1 TWF2 XRCC6 BSG ITIH1 DRAXIN VCAN NID2 TAGLN2 ADGRL3 GBP1 PTGES3 CHRD NME3 HMCN1 VIM RPIA MT3 MCAM CCL2 HHIP CD93 FKBP2 CCDC126 CALU CTSB HRG MANBA TENM2 GALNT5 XXYLT1 HNRNPU HNRNPR DYNLL1 LILRB4 CPE FRAS1 ANXA11 CSRP1 KNG1 SERPINA5 FAM20B ADIRF CPB2 HLA-C CD44 CA4 ARSB RPS23 MEGF9 PSMB1 SERPINA6 CALB1 RSU1 SGCE PPP5C TWSG1 RTN4R RELN ENPP5 SEMA3B CNDP1 DLD TYRO3 PCDHGA11 JAG2 RPL18 HAVCR2 GSN FABP6 RARS1 UBE2D3 SERPINA10 TFPI MAP6 TMEM59 SNCA IL1RAP SUB1 LGMN CHL1 LILRB1 APMAP ENPP6 SLC8A2 LRFN5 HLA-DRA MAPT ILF3 CLSTN3 LDHA LTBP3 TAGLN3 SLC38A10 DIAPH1 GPRIN1 DEFA1 NRCAM SSB CACHD1 MYOC PSME1 CALML5 DNAJA2 TMPRSS5 SRPRA IDH1 DSTN LRRN1 SEPTIN7 BDNF RNASE2 UGGT1 CPPED1 ARPC2 ACO2 HMOX2 VCL MYRF MMP14 LHPP AHNAK EIF4A1 NCF2 TNFSF12 COMP NEU1 C9 VSIG4 TKT DSG2 CD46 DLST OPALIN FUCA2 LGALS1 ALPL APOH CLMP PLOD3 PTPRD FGG IGLL5 SERBP1 TMEM132E TXNRD2 COL1A2 COL28A1 CRHBP THSD4 SCUBE1 NGFR LDLR VWF TMED10 LAMA2 SV2C TPR A2M LAMP1 PDGFD ALDOC SPRN ENO1 OPCML CD200 ACTC1 GASK1A FOLR2 TREM2 SOD1 CD109 IFIT1 ATF6B AK1 PLBD1 CAMK2D B4GALNT1 F13B GPI CDH8 SPINK1 DCXR NECTIN2 TGM1 C7 IGF2R ACVR2B ANK2 PSMA6 RBBP4 SDC2 SPON1 CST6 MDGA1 CD9 S100A10 CRISP2 CD33 TPM4 AVP SCRG1 COL15A1 SORT1 GABARAPL2 FIBIN DCTN1 SORCS1 NRXN2 SERPIND1 PRSS8 TPPP3 RPS9 LAMB2 BTN3A3 BRINP1 ACAN GGH PDGFRL SPARCL1 DDI2 HGFAC GAPDHS C1S ANGPTL4 ABI3BP FKBP4 CD99L2 PDGFRB ARPC5 REXO2 SERPINA12 SEMA4A MAPK1 LY96 NHERF1 FLRT2 NBL1 FGFR3 IVL HAGH TMEM130 NQO2 ATP5F1A ERAP2 LRP1B INA SPRR2A DNAJC8 PTPRS ACTN1 FERMT3 PCDHGA4 RPL18A FREM2 CYRIB CALML3 ATRN ICOSLG H2AC21 ARG1 FAT2 C8G NUCB1 GYG1 ADAMTS2 PTGDS CETP SEMA3G CST4 CSE1L GSS EVPL SV2B TXNRD1 SARS1 DPP6 SYNCRIP RDX GPLD1 TPM3 AP1B1 CRKL CHI3L1 GLUL TUBB LRRC4B DGCR2 OLFML2B MPZ DCHS1 CTSV SRPX PTPA CAPN2 LAMP5 EEF1G CAPZA2 EPHB2 LGALS3BP SERPINA4 SIL1 RPL30 MT1E NAGK STATH CDH5 CHST8 HSPD1 FGL1 CCN2 CPAMD8 PLTP STRAP ATP1A1 HMGB2 RPS8 PNN MEGF10 PTPRC KIAA0319 CLN5 CPVL IGF2 ITIH5 FGB SPRR1B TALDO1 GUSB C1QL3 JCHAIN KARS1 DNER ACVR1 PITHD1 SRPX2 HMGN1 ATIC TPI1 POFUT4 ADAMTSL2 NUDC MX1 AP2B1 EDIL3 EDN3 SLITRK2 GPR180 APOA4 PRKAR1A OLFM1 PCDHGC3 MASP1 MPO GZMK AZU1 AXL LTBP4 EPB41 LMAN1 IL36G FBN2 HEBP2 RAB2A CBR1 MAG PTPRJ GLG1 ST3GAL6 NPDC1 TAF6L ADGRL2 SOD3 KIAA0319L HMOX1 PSMB8 NRXN1 LRTM2 SDF4 YWHAZ RAD23B COL4A1 RTBDN THUMPD1 AK2 MFAP2 BPTF CBLN1 CHRDL1 ARPC1B HSPA4L ASGR2 RGN COL6A2 TIMP4 ITIH2 HP PSMA7 NOTCH3 ITM2B APOA2 EFNB2 PEA15 FLNB CDC37 SERPINB13 KLK10 CNTNAP3 PSMB2 GSDMA PDIA6 ADCYAP1 MARCKS CNPY2 CHST12 TMEFF1 ANP32A CPLX2 CACNA2D3 DARS1 ST13 NUTF2 STC2 PSMC4 ADGRE5 ANGPT2 MYDGF TGFB2 ENPP1 APOE SNCG IGFBP2 DSCAM PFKL NRP1 SPRR2D CTSF HNRNPM SERPINE1 PILRA MANEA BCAN PLA1A NUCB2 DDAH2 TSC22D2 CNTN4 BPGM NLGN4X ADAMTS16 FBP1 VAT1 MATN3 CDH7 CLU CAP1 CFHR1 GFRA2 CSF1 PIK3IP1 FTL ENOPH1 UBQLN2 LUZP2 CALY PTPN6 COL12A1 GALM RNASE4 CD300LF RAB6A GALNT2 PGM1 CHST14 GPC1 ECRG4 ROR1 MINPP1 CBLN3 C1QB IGSF1 S100A9 MAP1A DNAJC3 GOT2 FLG EPHB3 ASS1 MAP1LC3B2 CPA4 LGALS7 KLK11 PVR FETUB LECT2 ISLR CNTNAP2 EXTL2 SVEP1 GC CAPZB IGFBP7 CNTNAP4 SAA4 PTPRN FTH1 CYCS DBI RNASE7 IGSF8 CLUL1 CKB SEMA4C HAAO CAT IGFBP1 MAT2A CDA LSM2 TWF1 HLA-A B3GALNT1 GNPDA1 NEFL UNC5B CXADR PLOD2 ATP6AP2 SF3A1 PECAM1 THBS1 TRIL ICAM3 TARS1 SEMA3C BST1 KLKB1 FLT4 CDH4 CACNA2D2 SKAP2 C1QL1 LINGO1 PGLYRP2 CSF1R OLFM2 CAPN11 ADGRB1 BPI CD55 CLIC4 SLIT1 UBE2L3 MMP2 SCRN1 UCHL1 PCSK2 TAF15 ABCA2 CLTC ITM2C NLGN1 NPTX1 RAB3D PLXNA4 GBA1 PF4 DDR1 LAMB1 EPHA7 POMC MVP CR1 HSPA2 SBSPON BMPR2 CANT1 SEZ6 ADIPOQ UBE2V1 GCSH SERPINF1 TLN1 S100A7 KIF5B PDXK FKBP7 MTPN RAN SCN4B PSMA3 PCDH12 ATOX1 SPOCK2 DNAJB2 SRGN CFH ABI2 HNRNPF HNRNPDL MAN1A2 ALDH1A1 DPP10 GRIA4 PIP PTGR1 NRP2 MATR3 C1QBP TNR ECI1 DYNLL2 MGP HNRNPA2B1 PTPRF TMEM25 GRIA2 FHL1 CDH9 MGAT2 GNPTG TMEM59L PCDH17 SH3BGRL3 FKBP1A ADAMTSL3 SPARC ASPRV1 CA11 PI16 TMED7 RPA1 PLXNB2 ST6GAL2 PSMA5 QSOX1 NOMO3 RBMXL2 SEMA3A SPTA1 ANXA4 FBLN1 COL11A2 NECTIN1 HSPA1A SERPINB12 FAH DMKN NELL1 LAMTOR3 FLG2 EPHA10 CLSTN1 EFNA5 SFRP4 CSPG5 C1R SNCB RAB10 MLEC PRL SUMF1 VWC2 SCN1B C8B PCDHB15 DCC GALNT7 CEACAM1 APP PNOC LCN1 CFHR5 RPL31 YWHAE MSLN NIT2 CRP PSMB4 GPR37L1 TF TCEAL6 NICOL1 PCDHGC5 CD5L TMEFF2 SLC22A17 CNR1 FLNC PLEC EGFR IDS TMSB4X PLXNA1 PLD4 SND1 NFASC MANF ALCAM HABP2 PAM SCAMP1 LAMA4 CLSTN2 PYCARD VEGFC PMCH RARRES2 RETN COCH SELENOM CHAD NDRG4 RACK1 DDT ACP2 ACTB MACROH2A1 PCMT1 TPP1 GPNMB CDH22 APCS XYLT1 RNF149 LYNX1 LAYN MOG PLEKHB1 AGA LBP DBH RPS3 SQSTM1 EPB41L2 HMGB1 CPN1 SDCBP HSPA4 DNM1 SEMA3F LDLRAD3 PGD COLEC12 DPT SRSF1 SEMA5A AHCY TIMP3 CAMK4 VPS26B FGFBP2 ADAMTS4 SELPLG CORO1A HSD17B4 SLC5A5 HEXA LOXL3 B3GNT9 CCL16 C11orf87 HAPLN2 YWHAG BAMBI MGAT5 BACE1 DNAJB11 CCK EIF4G1 PPP1CC RGMB OLFML1 CACNA2D1 TMEM248 NOTCH2NLB DIPK2B EHD2 LY6E CSTB SHISA5 PARK7 MANSC1 OSCAR ZG16 OS9 COPB2 CBX1 TBCA NUCKS1 RPL7 HNRNPD COL11A1 NCAM2 BASP1 NCAM1 ADCYAP1R1 HLA-B SLITRK4 EPHA5 WBP2 CLEC11A PREP ADAM23 CSMD2 RBM8A NECTIN3 FRRS1L MAP2 ANXA3 RANBP1 LMAN2 CEND1 MMP3 CPXM1 NPY ALOX12B RNF13 LRP8 LSAMP ST8SIA4 BGN VLDLR FSTL4 GNB1 FSTL3 CNTFR TIE1 A1BG SERPINB5 FZD1 CSTA IFI16 MGAT4A PTPRK CAMP HSP90AB1 CD48 ASTN1 TIMP1 CRYM TFF1 LOC102724971 TNFRSF19 SFN RNF167 PCDH8 PCDH10 SEMA3D CTBS FCGR2A NPTXR GFRA3 H1-3 VSTM2A S100A1 GLA RNPEP B3GNT7 CNDP2 MDK TNFAIP6 NCAN SERPINA7 GAP43 HSP90AA1 TNFRSF8 ROBO2 OLFM3 C4BPA EXTL3 ALDOA EIF5A GALNT16 CHST3 S100A11 SLC8A1 SPTAN1 OMD XRCC5 GSTM3 STX12 TMOD3 ADA2 PMP2 OXR1 PCDH1 AKR1A1 PLA2R1 PCSK1 FGFR2 CFI SIRPA S100A12 NACA LDLRAD2 SHISA4 HDGFL3 OXSR1 FBN1 TINAGL1 METRNL RAB1B ENTPD6 VPS26A NAGLU CCN3 APOA1 PCSK9 MIA3 TPT1 FCGR3A SCG2 LNPEP SCG5 COX6B1 PPIA FZD7 GNS PSMD3 GGCT PSMB6 SUSD5 ADAM28 ANXA6 HPRT1 SUCO MAN1A1 SPOCK1 PLG DSC3 CUTA LRRC4 APOL1 PENK PGAM1 ULBP2 DYNC1H1 TMPO USP5 OSMR PRELP TAFA2 CFL1 OLA1 NAGA TKFC LYZ SLC3A2 PPP2CA C2 B4GALNT4 PEBP4 HAL RTN4RL1 SELENBP1 TAC1 H1-4 RPS11 PRSS1 PPA1 HSPA5 ACLY LIFR PFN1 ERBB3 CRELD2 ANXA1 TPM2 MMRN2 SET CD209 PACSIN1 SYT2 TGM2 CD320 S100B COL2A1 UBE2V2 MB SLC1A2 ERBB2 EVL DCBLD2 EGFLAM RAB11A NTNG1 EMILIN1 PDCD6IP TCP1 TOLLIP WFDC1 S100P EPDR1 RPH3A JAM3 PPM1L FGFR1 TGFBR3 GMFB GABARAP FBLN7 KDR FOLR1 LRIG2 COL1A1 GSTM1 HYI OAF CD276 HDHD2 PGK1 ACYP2 TSN LDHB PRRT2 SERPINF2 FDPS PROS1 NAP1L4 HSPE1 DSC1 HNRNPL SDK1 MAN1C1 TNFRSF14 CST1 TMEM132C KLK6 TPM1 PTPRG RCSD1 MPZL1 GLDN ARHGEF1 SIAE HTRA1 NCF4 ANXA5 CHPF C4BPB UNC5D CA3 MFRP YWHAB GOLM2 OLFML3 PTPRR C3 ANGPTL7 PTK7 MXRA8 PRG4 STIP1 FABP5 IGSF21 PTPRU SERPINB10 NEFM PTPRN2 CALR NTRK3 CD248 ALDOB MYH9 TXNL1 AEBP1 HARS1 CTSD MDH2 CTSA APOC2 ASAH1 C1QTNF1 SEMA6A EZR H2AC20 CP STK4 PYGL TM9SF3 CEMIP SERPINA3 SEMA6C C1QTNF4 WARS1 PSMB3 TREX2 CANX NID1 CLIC6 ISG15 PROC HLA-DRB1 ASTN2 ADAMTS1 NDST1 CEACAM6 MMP19 LGI1 CASP14 UFM1 NT5E LRG1 HYOU1 ENDOD1 SLC12A2 LSP1 NPEPPS FOLH1 APOF AMBP RARRES1 LXN EPHA4 SLITRK6 CALB2 SIGLEC14 PAPLN FLNA SPINK5 APOC3 CYTL1 BCAM RPSA2 CDH3 LCN2 SAMHD1 FGL2 MT2A EEA1 ADGRA3 PNP COTL1 EMILIN3 SLITRK5 TGFB1 CRTAC1 LMNB1 PEPD SDK2 ST8SIA5 ACTR2 SF3B6 LAMA5 MAN2B1 TRH SEMA4B SERPINB4 NOTCH2 SEMA6B SUMO2 ALB TCN2 CA2 ARSA RAB1A COL18A1 SMPDL3B DCD MAP2K1 EIF6 KLK7 HNRNPK CALM1 RNASE1 THY1 AOC3 DIPK1C IGFBP5 H1-2 MFAP5 SERPINB9 NXPH1 IFI30 THBS2 SLC24A2 CCT5 ORM2 CHMP4B G6PD ST8SIA3 CA1 FAM234B SNRPD3 KCNMA1 OLFML2A IGFALS NAXE ROBO1 LRP1 DDR2 RPL6 LAP3 HS6ST1 MYL12B SEMA6D SULF2 DSP C1RL LFNG FUCA1 ATP5MC1 GLRX LRIG1 DSG1 CCT7 HNRNPAB TMEM132A GDI2 CDH10 ASPH NPPC ACP1 CPNE1 DDB1 COLEC11 SYT1 MMRN1 MBL2 HNRNPC UQCC4 PCBP2 APOM ACOX1 CACYBP UGP2 PGRMC1 OXT ANPEP CTSL FAM3A ACE CTSG AKAP12 H4C1 CAPN1 TMED4 LINGO3 HNRNPUL2 XYLT2 NDST2 PPIB CXCL16 PSMD1 ST6GAL1 OGN CAMK2A OMG ARHGDIA OLFM4 FSTL1 POSTN LY6H MELTF SERPING1 FMOD C16orf89 TENM1 IL1RAPL1 CD177 CELSR2 C1QC TGFBI QSOX2 PSMC5 PGLS CCT8 UBB PROCR CNPY3 CRIM1 JAG1 FAM3B LILRA2 EHD1 XPNPEP1 BCHE PDGFA SAA2 VMO1 H1-5 MYL6 NSF PTPRZ1 TNFRSF21 VCAM1 NRXN3 RPS26 LY75 CTHRC1 VASP METAP2 MAP4 CARTPT PTPRT SEL1L PDGFRA ME1 DCK OBP2B RCN1 FCGBP TFRC PSMA1 SLC4A1 NTNG2 CHI3L2 DCBLD1 DPP3 TCN1 TNFRSF1B CST3 PAMR1 FLRT3 PDIA3 PCOLCE COL3A1 ITGB2 STX7 HSPA9 BMP1 CX3CL1 RGMA FRRS1 PRDX5 RTN4 MAP1B MMP8 TNFRSF1A FSCN1 AFM FCGR3B POFUT2 GALNT1 HAPLN1 CMPK1 CNTNAP5 SPRING1 CTSZ ANGPTL2 ORM1 LMAN2L STMN1 GPC6 EEF1A1 STX1B INHBA DEFB1 SKP1 PPP1R7 SCPEP1 QPCT HDGF VIL1 UBE2N FXYD1 LRP11 CFD GAA CAPNS1 IDUA CRK NHLRC3 ATP6V1E1 H2BC12 GSTP1 ADAMDEC1 EMILIN2 ACTR3 SNRPB ATP1B3 KIF20B CFP GNAI2 HSPB1 NPC2 FAM3C B4GAT1 ASRGL1 VIT MYH14 THSD7A ITIH4 NTRK2 CBLN4 CSF2RA ADISSP ADAM15 PAPPA2 DSCAML1 MAN1B1 SCN2B RNH1 COL6A3 CDH15 ANGPTL1 APLP2 GASK1B HBEGF ADAM22 CAMK2B PCP4 SLC12A5 BMP6 GALNT11 VSTM2B CPD KREMEN1 CFHR2 IGLON5 THBS4 AP2A1 ABHD14A CXCL12 FNDC1 ITGAM TIMP2 JAM2 UBA1 PPIF GRB2 EXT2 ADD2 KLK9 EIF4B MTAP ATP1A3 SEZ6L2 CORO1B ITIH3 CD74 LRRC4C SBSN FNDC4 KCTD12 TGFBR2 F3 FN1 USO1 GALNT18 MIEN1 CD99 SHISA6 RBP4 MUCL1 SELENOF PA2G4 PLXNB1 NOTCH1 FBLN5 KHSRP CNTN1 B3GNT2 TAGLN CDH1 STMN3 DBNL COL5A1 CLEC14A IGFBPL1 NENF GAS6 SEPTIN6 ATP1A2 COL5A3 APEH LASP1 COL4A2 ESM1 CGREF1 RPS25 MET FAM171A1 LAMC3 C1QTNF5 NUDT5 GPR37 PLA2G15 RCN2 DAG1 GP1BA MANEAL B4GALT3 TMEM132D SLC39A10 ICAM1 STAT1 METRN PLXDC2 MXRA7 PRG2 DKK3 MEPE REG3A TXNDC5 ELOB PRRT3 ERBB4 LCAT UNC5A U2AF2 CAPG UBE2I PODN LY86 MEGF8 PRDX2 CD8A HEXB ANXA7 HAPLN4 TAFA5 HS6ST3 A2ML1 ESD PXDN CXCL10 SLC38A6 DDAH1 BLMH APLP1 GNPDA2 NELL2 PCYOX1 ARMH4 EPHA6 SMOC1 LAIR2 TRHDE EIF3L WSCD1 DPYSL2 BOC TAFA1 NIF3L1 EFCAB14 PDCD1LG2 PPT1 DPEP2 CHGB MPP1 LILRA3 CDC42 ADAM10 SH3BGRL PKDCC RIDA PPL GOLM1 SPON2 EWSR1 PTPRM SHISA7 ATP2B2 CHST15 MSTN PRKCSH PSAP CADM2 MGAT1 EFNA1 VTN ITGBL1 SCIN ADH5 MSN ERAP1 B2M F9 QDPR CDH23 MDGA2 MDH1 MAN2B2 DPP7 FLII ADGRB3 GSTO1 LRRTM2 LRRFIP1 DDX39B MAPK14 PROZ S100A8 CNTN3 EIF3B IL6ST CRIP1 RNASE6 CD302 IL18BP FLRT1 FAM20A YWHAQ SOD2 CAB39 PTN NUDT3 ART3 SLPI RTN4RL2 C5 MFAP4 VNN1 RPLP2 MMP9 OLR1 PLS3 LOXL1 MYO1F CREG1 COPE MARCO CBX3 PLD3 TGFBR1 NPTN MAPRE1 TYMP TGM3 MYLK NLGN3 CDV3 GPX3 CNTN6 MIA PLXNB3 CPXM2 PIGR C4orf54 RNASE3 APEX1 GALNT13 RPLP0 ADGRB2 ATP6V1B2 CRB2 CTSH AQP4 SST HCLS1 PRAP1 ATP1B2 PRDX3 F12 SLITRK1 RPS3A KIAA1549L DPP4 VSNL1 ARF3 RAB14 SHBG SNRPD2 PCSK1N LCP1 CPN2 H3C15 PITPNA BPNT2 PALM IGLL1 RAB8B COL21A1 CD58 IFIT3 PRDX4 HEG1 PDCD5 LTBP2 NLGN2 RPL23A NPTX2 NT5C3A POF1B NAPA GANAB CFB LAMP2 PLXNA2 VASN MIF NRG3 CCER2 CLEC3B SERPINE2 ANXA2 TNFSF13 PCSK6 GLOD4 EBI3 AHSG LTA4H PARP1 SERPINB6 ANTXR1 FABP4 SLC6A1 NEO1 HCK MMP17 S100A4 CD59 PTBP1 CSPG4 SPOCK3 EFEMP1 NRSN2 ATP5F1B PEBP1 IFNAR2 SYT11 CKAP4 H1-10 ADAM11 VAV1 MMP15 UNC5C CDHR5 UBQLN1 MERTK AMPH LPA GMFG CRELD1 CCL14 PCDH9 CPM GNB2 PFN2 S100A13 CRISP3 HSPH1 PLOD1 ENPP4 PVALB SLC39A12 BCAP31 EPB41L3 CLIC1 SEMA4D FBLN2 OBP2A CDH20 MCFD2 HSP90B1 SRSF2 RTN1 VGF PPP3CA LMNB2 EPPK1 SEMA7A CNTN5 FABP7 YIPF3 ACTN4 UBE2K COL14A1 MST1 SORL1 IGSF11 BLVRA HPX C8A GABBR1 STAB1 GDF11 MNDA INAFM1 SERPINI1 NDNF ARPC4 SGSH SORCS3 CGA NRN1 PDIA4 ILF2 PRDX1 CHGA DDOST EFHD2 F11 PSMA4 SAA1 PRSS2 RHOA CDH6 PCBP1 PCDHAC2 NTM MRC2 SCUBE2 VAT1L EFEMP2 PSME2 SECTM1 PAFAH1B3 APOD PRRT1 RNASET2 P4HB C1QA FNBP1 SERPINC1 EPHA2 LPL PPBP COL5A2 FAP VIP EPHB6 CD14 TTR CTSS DCPS FABP3 C1QL2 TMEM132B SFTPD HNRNPH1 DES CPB1 ALAD PON1 SNX6 GALNS MUC19 ADAM17 CAPZA1 NIPSNAP3A HEPACAM H6PD TGOLN2 NETO1 ECM1 PGLYRP1 EFNB1 EIF3CL TXN MGAT3 CBLN2 FOLR3 NUCLEOLIN ERP29 CKMT1A SFPQ CA10 POMGNT1 FJX1 GDI1 AMY1B MRC1 FZD9 PCDHA11 TPBG TPD52L2 ERO1A C4A CDH13 JPT1 WIF1 IL1R2 SCN3B SERPINB2 FASN BIN2 B3GNT8 SERPINA1 SELL TNXB PSMC3 NPPA PLXND1 S1PR1 IGFBP4 F13A1 EEF1B2 PRNP NEGR1 CDSN REG1A ACYP1 SMPDL3A GLUD1 ROBO4 COL16A1 HLA-E DHX15 KPRP ENO2 PSMA2 VAPA PRCP CEL LAMC1 YWHAH CD163 LTF TMEM109 NME1 ACHE ADAMTS8 EXT1 EPHB4 CNTN2 DCN PGM2 RECK RELT GOLIM4 GALNT17 CORO1C CHIT1 CADM1 NCCRP1 NCSTN GABARAPL1 ADM CD27 GALNT4 ARHGAP1 HMGA1 GFAP DNASE1 ZP2 ANG RPS2 CADM4 PRDX6 ATP1B1 IGF1 PKM RAB7A LRPAP1 CTSO MAN2A2 IGFBP3 SNED1 ALDH9A1 NPC1 PDGFB SEZ6L GFRA1 SLITRK3 VEGFD FCMR WFDC2 L1CAM PADI4 USP14 MAMDC2 TDRD6 CILP RAC2 IL1RN COL6A1 TNC LRP4 PSMB7 ENPP2 HSPA13 KIT EEF2 TUBA1A CPQ DSC2 CADM3 SRSF7 FXYD6 FCN3 PODXL2 NME2 IQGAP1 PLBD2 VWA1 MILR1 AGT NPM1 ICAM2 SIGLEC7 SPTB AARS1 PBXIP1 SCG3 BTD CTSC LTBP1 C6 ISLR2 GIMAP4 UTRN TENM3 SUMF2 LRP2 GDF15 CFHR4 WFIKKN2 CRYZ DNASE2 HLA-DPA1 ESAM FH OTUB1 NSFL1C C1QTNF3 LAIR1 SERPINB8 NDRG2 ADGRL1 GALNT10 HLA-DPB1 SFRP1 ERP44 MAN2A1 GGT5 SELENOP SSC5D FSTL5 CAST CFHR3 STC1 GSR SERPINB1 PKP1 A4GALT ARSG GAPDH ANXA8 ITGB1 SERPINB3 AKR1B1 AIF1 TNFSF13B MME F10 CYB5A VEGFA FCER2 PRSS23 MESD F2 PAICS GLO1 RPS4X SPINT1 SARAF

Column: Supplementary_file_2.xlsx-depleted_proteins-Depleted_protein_levels; Supplementary_file_2.xlsx-outlier_evidence-Outlier_Evidence
Genes (11): RIT1 SOS2 NRAS SOS1 C12orf57 C2 LZTR1 PTPN11 MRAS C7 C4A

Column: Table_1.docx-0-Gene_Symbol
Genes (148): PTGES3 UBE2N CFI GPC6 ACOX1 SIL1 PYGL MAP1LC3B IDH1 NPM1 CFB UBE2K CLIC1 YWHAB ITGB2 VASP BRINP1 HSPA8 VCP PGK1 GABBR1 C1QTNF4 SRSF2 TNR WIF1 FLNA C6 BPGM EEF2 PAICS CFP AKR1B1 TUBA1A SEMA6A PARK7 SFTPD NPC2 CAT HMOX1 TPT1 SLC8A1 ALDOC SERPINA3 ORM2 NTRK2 ACTR2 FCN3 YWHAQ MPO FCER2 F5 LBP CEL JAML AKR1A1 ROR1 ENO1 S100A9 UCHL1 UBA1 LTA4H RPA1 GALC ALDH1A1 CFL1 AEBP1 HMGA1 KREMEN1 FGG TWF2 ECI1 C2 YWHAZ TNFSF12 CTSD S100A8 FKBP1A PLG NLGN3 PPIA PFN1 ORM1 C4A IRAK1 NGFR NLGN1 TYMP C5 CD163 COX6B1 PGAM1 PKM MMP8 TREM2 ILF2 APP DDX39B MNDA MMP9 HSP90AA1 CASP3 VCL MMP3 F11 RAB11A ASAH1 TALDO1 ASTN2 PYCARD TPR DYNC1LI2 APEX1 CTSL SRRM2 WNT5A PSME1 F9 CALM1 SNCA RAB5C PGD ITIH4 RELN EIF4G1 GPI CD200 GDI2 RAB1B MAP2 F13A1 ANXA5 SORT1 SARAF CALB1 TLN1 XRCC5 PF4 ACTR3 BDNF HMGB1 AHCY VEGFC PNP HDGF ALDOB SRSF1 ACLY RBBP4
